Paper: PMC9659581
Source: Rummagene, which extracts columns of genes from supplementary tables. Genes are given as human symbols even where the study used another organism, and not in the table's order.

Column: DataSheet2.docx-1-Gene
Caption: Click here for additional data file
Genes (5): ERCC5, ERCC4, ERCC1, ERCC2, XPC
